Paper: PMC4148130
Source: Rummagene, which extracts columns of genes from supplementary tables. Genes are given as human symbols even where the study used another organism, and not in the table's order.

Column: oncotarget-05-5165-s003.xlsx-Protein_Pilot_MS_ID-Unnamed_4
Genes (36): FAU, RPL10, RPL12, RPL13, RPL15, RPL18, RPL18A, RPL19, RPL21, RPL22, RPL24, RPL26L1, RPL27, RPL27A, RPL28, RPL3, RPL34, RPL35A, RPL37A, RPL4, RPL5, RPL6, RPL7, RPL7A, RPL8, RPS11, RPS13, RPS15, RPS17, RPS19, RPS23, RPS27A, RPS3A, RPS4X, RPS7, RPSA

Column: oncotarget-05-5165-s002.xlsx-Mascot_MS_ID-Unnamed_2
Caption: v2.3.02 and ProteinPilot v4.5 data base searches were employed for peptide identification (Table S1, **Table S2**)
Genes (43): FAU, RPL10, RPL11, RPL12, RPL13, RPL13A, RPL14, RPL15, RPL18, RPL18A, RPL19, RPL21, RPL22, RPL24, RPL26, RPL26L1, RPL27, RPL27A, RPL28, RPL3, RPL31, RPL34, RPL37A, RPL3L, RPL4, RPL5, RPL6, RPL7, RPL7A, RPL8, RPS10, RPS11, RPS13, RPS15, RPS17, RPS19, RPS2, RPS23, RPS27A, RPS3A, RPS4X, RPS7, RPSA
